Source: Rummagene, which extracts columns of genes from supplementary tables. Genes are given as human symbols even where the study used another organism, and not in the table's order.

Genes (36): BAG1, OTOF, CA1, RPS26, SNCA, GFI1B, PROK2, RPS29, DCAF12, TENT5C, ANK1, KCNJ2, TSPAN5, HLA-DQA2, SIRAL2, TAL1, DMTN, GMPR, BPGM, KREMEN1, MYOM2, TUBB2A, JAZF1, DDIT4, RPL39, LOC400499, SPARC, RPS21, PDZK1IP1, TMEM176B, OPTN, GNLY, LCN2, IFI27, ADM, HOPX
Column: mmr-16-06-8011.nxml--Gene
Caption: P<0.05 and abs (count_1-count_2)>100. The top 20 upregulated and downregulated DEGs are displayed in **Table II**  Top 20 upregulated and downregulated differentially expressed genes in the BCS samplesPROK2SNHG5MYOM2RPS26RPS29OTOFADMIFI27RPS21GNLYRPL9P8LOC400499HOPXFAM118ALOC105378415KCNJ2DDIT4KREMEN1GAS5RPL39SNCATSPAN5PDZK1IP1TAL1SPARCTUBB2AGMPRHLA-DQA2JAZF1BPGMTMEM176BDMTNANK1CA1FAM46CBAG1DCAF12LCN2GFI1BOPTN

Paper: PMC5779883
